Paper: PMC5723694
Gene lists read by software from the paper's tables and supplementary files (Rummagene). Names were converted to human gene symbols, whatever the organism studied; row order is not kept.

Column: aging-09-2411.nxml--Gene_Symbol
Caption: based on the criteria of adjusted p-value <0.05 and fold change (FC) cut-offs of >**1**  List of genes differentially up-regulated in TNF-α driven senescence relative to controlCXCL6CCL2CCL20CCL5CXCL1CXCL10CXCL11CXCL2CXCL5IL1AIL1BIL32IL4I1IL6IL8MX1IFI44LBST2DDX58 (RIG-1)DDX60GBP1GBP4GBP5IFI27IFI30IFI35IFI44IFI6IFIH1IFIT1IFIT3IFIT5IFITM1IRF1ISG15ITGAVJAK3MX2OAS1OAS2OAS3PSMB9SP110STAT1TAP1XAF1ATP13A3CTSSCD69CD70CLDN1CCND2ICAM1IL7RIRAK2JAG1JAM2JUNBMMP1NFKB2NFKBIANFKBIZPTGS2RELBSERPINE2TGFB2TIFATLR2TLR3TNFAIP2TNFAIP3TNFRSF11BTNFRSF9TNFSF10TNFSF15TNIP1TNIP3IFNGR2
Genes (77): ATP13A3, BST2, CCL2, CCL20, CCL5, CCND2, CD69, CD70, CLDN1, CTSS, CXCL1, CXCL10, CXCL11, CXCL2, CXCL5, CXCL6, CXCL8, DDX60, GBP1, GBP4, GBP5, ICAM1, IFI27, IFI30, IFI35, IFI44, IFI44L, IFI6, IFIH1, IFIT1, IFIT3, IFIT5, IFITM1, IFNGR2, IL1A, IL1B, IL32, IL4I1, IL6, IL7R, IRAK2, IRF1, ISG15, ITGAV, JAG1, JAK3, JAM2, JUNB, MMP1, MX1, MX2, NFKB2, NFKBIA, NFKBIZ, OAS1, OAS2, OAS3, PSMB9, PTGS2, RELB, SERPINE2, SP110, STAT1, TAP1, TGFB2, TIFA, TLR2, TLR3, TNFAIP2, TNFAIP3, TNFRSF11B, TNFRSF9, TNFSF10, TNFSF15, TNIP1, TNIP3, XAF1
